Paper: PMC10881107
Gene lists read by software from the paper's tables and supplementary files (Rummagene). Names were converted to human gene symbols, whatever the organism studied; row order is not kept.

Column: fcae021_supplementary_data.pdf-0-Marker; fcae021_supplementary_data.pdf-1-Marker
Genes (6): CCR4, CCR5, CD8A, CCR6, CXCR3, CD4
